Gene lists read by software from the paper's tables and supplementary files (Rummagene). Names were converted to human gene symbols, whatever the organism studied; row order is not kept.

Genes (364): ACAN, ACE2, ACOX1, ACP5, ACTA2, ACY1, ADA2, ADAM15, ADAMTS13, ADAMTS16, ADGRE5, ADGRG2, ADH4, AGXT, AHCY, AK1, AKR1C4, ALCAM, AMY2A, AMY2B, ANG, ANGPTL1, ANGPTL3, ANPEP, ANXA4, AOC3, APLP1, APOM, ART3, AXL, AZU1, BAG6, BLMH, BOC, BPIFB1, C1QTNF1, C2, CA1, CA13, CA3, CA4, CA5A, CANT1, CASP3, CBLIF, CCDC80, CCL14, CCL15, CCL16, CCL18, CCL27, CCL5, CCN3, CD14, CD163, CD209, CD2AP, CD46, CD55, CD59, CD69, CD93, CDH1, CDH17, CDH2, CDH5, CDH6, CDHR5, CEACAM8, CEBPB, CELA3A, CEP43, CES1, CGREF1, CHEK2, CHI3L1, CHIT1, CHL1, CHRDL2, CLC, CLEC1A, CLEC5A, CLTA, CLUL1, CNDP1, CNPY2, CNST, CNTN1, COL18A1, COL1A1, COL4A1, COL6A3, COMP, COMT, CORO1A, CPA1, CPB1, CR2, CRHR1, CRTAC1, CRX, CST3, CST6, CSTB, CTF1, CTSB, CTSD, CTSH, CTSL, CTSZ, CXCL16, CXCL5, CXCL8, DCN, DCTPP1, DDC, DIABLO, DKK3, DLK1, DNAJB8, DOK2, DPP4, DPP7, DPT, DUOX2, EDIL3, EFEMP1, EGFR, EIF4EBP1, ENG, ENPP2, ENTPD5, ENTPD6, EPHB4, ESAM, F7, F9, FABP2, FABP4, FABP6, FADD, FAM3C, FAP, FAS, FBP1, FCGR2A, FCGR3B, FCN2, FCRL1, FETUB, FUCA1, GAS6, GDF15, GDF2, GGH, GH1, GHRL, GLO1, GLRX, GP1BA, GP2, GPNMB, GPR37, GRAP2, GRK5, GSTA1, GUSB, GYS1, GZMH, HEBP1, HK2, HMOX1, HNRNPK, HSPB1, HSPG2, HYAL1, HYOU1, ICAM1, ICAM2, ICAM3, ICAM5, IGFBP1, IGFBP2, IGFBP3, IGFBP6, IGFBP7, IGFBPL1, IGSF8, IL18BP, IL19, IL2RA, IL33R, IL6, IL6R, IL6ST, IRAG2, ITGB1, ITGB1BP2, ITGB2, ITIH3, KIT, KITLG, KYAT1, LACTB2, LBP, LCN2, LDLR, LEP, LEPR, LGALS1, LGALS3, LILRA5, LILRB1, LILRB2, LILRB5, LPL, LRP11, LTBP2, MARCO, MB, MCAM, MCFD2, MEGF9, MEP1B, MET, MFAP3, MFAP5, MMP7, MNDA, MPHOSPH8, MSMB, MSTN, MTPN, NADK, NCAM1, NECTIN2, NID1, NOTCH1, NOTCH3, NPDC1, NPPB, NPTXR, NRCAM, NRP1, NTRK2, OLR1, OSMR, PAG1, PAM, PCDH17, PCOLCE, PCSK9, PDCD6, PDGFA, PDGFRA, PDGFRB, PEAR1, PI3, PILRB, PLA2G1B, PLA2G2A, PLAT, PLIN3, PLPBP, PLTP, PLXNB2, PLXNB3, PM20D1, PON2, PPIB, PPP1R2, PRCP, PRKAR1A, PROC, PRSS2, PRSS27, PRTN3, PTGDS, PTN, PTPRF, PTPRS, QDPR, QPCT, RARRES2, RCOR1, REG1A, REG1B, REG3A, REN, RETN, RNASE3, RNASET2, ROR1, S100A11, S100P, SCARF1, SDC1, SDC4, SELE, SELP, SEMA3F, SEMA7A, SERPINA11, SERPINA12, SERPINB5, SERPINE1, SFTPD, SIGLEC7, SIRPA, SLITRK6, SNAP23, SNX9, SOD1, SORT1, SOST, SPARCL1, SPON2, SPP1, SSC4D, SSC5D, ST6GAL1, STK11, STK4, SUSD1, TCL1B, TCN2, TFF3, TFPI, TFRC, TGFBI, TGFBR3, TGM2, THBD, THBS4, THOP1, THPO, TIA1, TIE1, TIMD4, TIMP1, TINAGL1, TNC, TNF, TNFRSF10C, TNFSF13B, TNNI3, TP53INP1, TSHB, TSLP, TSPAN1, TYMP, TYRO3, UMOD, USP8, VAMP5, VASN, VCAM1, VIM, VSIR, VSTM2L, VWF, WASF1, XG, ZBTB17
Column: 41467_2026_76889_MOESM3_ESM.xlsx-Figure_1c_ADRENOSS-Assay

Genes (363): ACAN, ACE2, ACOX1, ACP5, ACTA2, ACY1, ADA2, ADAM15, ADAMTS13, ADAMTS16, ADGRG2, ADH4, AGXT, AHCY, AK1, AKR1C4, ALCAM, AMY2A, AMY2B, ANG, ANGPTL1, ANGPTL3, ANPEP, ANXA4, AOC3, APLP1, APOM, ART3, AXL, AZU1, BAG6, BLMH, BOC, BPIFB1, C1QTNF1, C2, CA1, CA13, CA3, CA4, CA5A, CANT1, CASP3, CBLIF, CCDC80, CCL14, CCL15, CCL16, CCL18, CCL27, CCL5, CCN3, CD14, CD163, CD209, CD2AP, CD46, CD55, CD59, CD69, CD93, CDH1, CDH17, CDH2, CDH5, CDH6, CDHR5, CEACAM8, CEBPB, CELA3A, CEP43, CES1, CGREF1, CHEK2, CHI3L1, CHIT1, CHL1, CHRDL2, CLC, CLEC1A, CLEC5A, CLTA, CLUL1, CNDP1, CNPY2, CNST, CNTN1, COL18A1, COL1A1, COL4A1, COL6A3, COMP, COMT, CORO1A, CPA1, CPB1, CR2, CRHR1, CRTAC1, CRX, CST3, CST6, CSTB, CTF1, CTSB, CTSD, CTSH, CTSL, CTSZ, CXCL16, CXCL5, CXCL8, DCN, DCTPP1, DDC, DIABLO, DKK3, DLK1, DNAJB8, DOK2, DPP4, DPP7, DPT, DUOX2, EDIL3, EFEMP1, EGFR, EIF4EBP1, ENG, ENPP2, ENTPD5, ENTPD6, EPHB4, ESAM, F7, F9, FABP2, FABP4, FABP6, FADD, FAM3C, FAP, FAS, FBP1, FCGR2A, FCGR3B, FCN2, FCRL1, FETUB, FUCA1, GAS6, GDF15, GDF2, GGH, GH1, GHRL, GLO1, GLRX, GP1BA, GP2, GPNMB, GPR37, GRAP2, GRK5, GSTA1, GUSB, GYS1, GZMH, HEBP1, HK2, HMOX1, HNRNPK, HSPB1, HSPG2, HYAL1, HYOU1, ICAM1, ICAM2, ICAM3, ICAM5, IGFBP1, IGFBP2, IGFBP3, IGFBP6, IGFBP7, IGFBPL1, IGSF8, IL18BP, IL19, IL2RA, IL33R, IL6, IL6R, IL6ST, IRAG2, ITGB1, ITGB1BP2, ITGB2, ITIH3, KIT, KITLG, KYAT1, LACTB2, LBP, LCN2, LDLR, LEP, LEPR, LGALS1, LGALS3, LILRA5, LILRB1, LILRB2, LILRB5, LPL, LRP11, LTBP2, MARCO, MB, MCAM, MCFD2, MEGF9, MEP1B, MET, MFAP3, MFAP5, MMP7, MNDA, MPHOSPH8, MSMB, MSTN, MTPN, NADK, NCAM1, NECTIN2, NID1, NOTCH1, NOTCH3, NPDC1, NPPB, NPTXR, NRCAM, NRP1, NTRK2, OLR1, OSMR, PAG1, PAM, PCDH17, PCOLCE, PCSK9, PDCD6, PDGFA, PDGFRA, PDGFRB, PEAR1, PI3, PILRB, PLA2G1B, PLA2G2A, PLAT, PLIN3, PLPBP, PLTP, PLXNB2, PLXNB3, PM20D1, PON2, PPIB, PPP1R2, PRCP, PRKAR1A, PROC, PRSS2, PRSS27, PRTN3, PTGDS, PTN, PTPRF, PTPRS, QDPR, QPCT, RARRES2, RCOR1, REG1A, REG1B, REG3A, REN, RETN, RNASE3, RNASET2, ROR1, S100A11, S100P, SCARF1, SDC1, SDC4, SELE, SELP, SEMA3F, SEMA7A, SERPINA11, SERPINA12, SERPINB5, SERPINE1, SFTPD, SIGLEC7, SIRPA, SLITRK6, SNAP23, SNX9, SOD1, SORT1, SOST, SPARCL1, SPON2, SPP1, SSC4D, SSC5D, ST6GAL1, STK11, STK4, SUSD1, TCL1B, TCN2, TFF3, TFPI, TFRC, TGFBI, TGFBR3, TGM2, THBD, THBS4, THOP1, THPO, TIA1, TIE1, TIMD4, TIMP1, TINAGL1, TNC, TNF, TNFRSF10C, TNFSF13B, TNNI3, TP53INP1, TSHB, TSLP, TSPAN1, TYMP, TYRO3, UMOD, USP8, VAMP5, VASN, VCAM1, VIM, VSIR, VSTM2L, VWF, WASF1, XG, ZBTB17
Column: 41467_2026_76889_MOESM3_ESM.xlsx-Figure_1c_EARLI-Assay

Genes (357): ACAN, ACE2, ACOX1, ACP5, ACTA2, ACY1, ADA2, ADAM15, ADAMTS13, ADGRE5, ADGRG2, ADH4, AGXT, AHCY, AK1, AKR1C4, ALCAM, AMY2A, AMY2B, ANG, ANGPTL1, ANGPTL3, ANPEP, ANXA4, AOC3, APLP1, APOM, ART3, AXL, AZU1, BAG6, BLMH, BOC, BPIFB1, C1QTNF1, C2, CA1, CA13, CA3, CA4, CA5A, CANT1, CASP3, CBLIF, CCDC80, CCL14, CCL15, CCL16, CCL18, CCL27, CCL5, CCN3, CD14, CD209, CD2AP, CD46, CD55, CD59, CD69, CD93, CDH1, CDH17, CDH2, CDH5, CDH6, CDHR5, CEACAM8, CEBPB, CELA3A, CEP43, CES1, CGREF1, CHEK2, CHI3L1, CHIT1, CHL1, CHRDL2, CLC, CLEC1A, CLEC5A, CLTA, CLUL1, CNDP1, CNPY2, CNST, CNTN1, COL18A1, COL1A1, COL4A1, COL6A3, COMP, COMT, CORO1A, CPA1, CPB1, CR2, CRHR1, CRTAC1, CRX, CST3, CST6, CSTB, CTF1, CTSB, CTSD, CTSH, CTSL, CTSZ, CXCL16, CXCL5, CXCL8, DCN, DCTPP1, DDC, DIABLO, DKK3, DLK1, DNAJB8, DOK2, DPP4, DPP7, DPT, DUOX2, EDIL3, EFEMP1, EGFR, EIF4EBP1, ENG, ENPP2, ENTPD5, ENTPD6, EPHB4, ESAM, F7, F9, FABP2, FABP4, FABP6, FADD, FAM3C, FAP, FAS, FBP1, FCGR2A, FCGR3B, FCN2, FCRL1, FETUB, FUCA1, GAS6, GDF15, GDF2, GGH, GH1, GHRL, GLO1, GLRX, GP1BA, GP2, GPNMB, GPR37, GRAP2, GRK5, GSTA1, GUSB, GYS1, GZMH, HK2, HMOX1, HNRNPK, HSPB1, HSPG2, HYAL1, HYOU1, ICAM1, ICAM2, ICAM3, ICAM5, IGFBP1, IGFBP2, IGFBP3, IGFBP6, IGFBP7, IGFBPL1, IL18BP, IL19, IL2RA, IL33R, IL6, IL6R, IL6ST, IRAG2, ITGB1, ITGB1BP2, ITGB2, ITIH3, KIT, KITLG, KYAT1, LACTB2, LBP, LCN2, LDLR, LEP, LEPR, LGALS1, LGALS3, LILRA5, LILRB1, LILRB2, LILRB5, LPL, LRP11, LTBP2, MARCO, MB, MCAM, MCFD2, MEGF9, MEP1B, MET, MFAP3, MFAP5, MMP7, MNDA, MPHOSPH8, MSMB, MSTN, MTPN, NADK, NCAM1, NECTIN2, NID1, NOTCH1, NOTCH3, NPDC1, NPPB, NPTXR, NRCAM, NRP1, NTRK2, OLR1, OSMR, PAG1, PAM, PCDH17, PCOLCE, PCSK9, PDCD6, PDGFA, PDGFRA, PDGFRB, PEAR1, PI3, PILRB, PLA2G1B, PLA2G2A, PLIN3, PLPBP, PLTP, PLXNB2, PLXNB3, PM20D1, PON2, PPIB, PPP1R2, PRCP, PRKAR1A, PROC, PRSS2, PRSS27, PRTN3, PTGDS, PTN, PTPRF, PTPRS, QDPR, QPCT, RARRES2, RCOR1, REG1A, REG1B, REG3A, REN, RETN, RNASE3, RNASET2, ROR1, S100A11, S100P, SCARF1, SDC1, SDC4, SELE, SELP, SEMA3F, SEMA7A, SERPINA11, SERPINA12, SERPINB5, SERPINE1, SFTPD, SIGLEC7, SIRPA, SLITRK6, SNAP23, SNX9, SOD1, SORT1, SOST, SPARCL1, SPON2, SPP1, SSC4D, SSC5D, STK11, STK4, SUSD1, TCL1B, TCN2, TFF3, TFPI, TFRC, TGFBI, TGFBR3, TGM2, THBD, THBS4, THOP1, THPO, TIA1, TIE1, TIMD4, TIMP1, TINAGL1, TNF, TNFRSF10C, TNFSF13B, TNNI3, TP53INP1, TSHB, TSLP, TSPAN1, TYMP, TYRO3, UMOD, USP8, VAMP5, VASN, VCAM1, VIM, VSIR, VSTM2L, VWF, WASF1, XG, ZBTB17
Column: 41467_2026_76889_MOESM3_ESM.xlsx-Figure_1c_REVIVAL-Assay

Paper: PMC13646287
